Source: Rummagene, which extracts columns of genes from supplementary tables. Genes are given as human symbols even where the study used another organism, and not in the table's order.

Genes (11): ACKR3, BCL2, CXCR3, TP53, CXCR4, CDK1, CASP3, ACTB, CDK2, BAX, GAPDH
Column: mmc1.docx-0-Gene

Genes (20): CIZ1, PMPCA, SPOUT1, UBAC1, ABL1, TMEM203, GLE1, INPP5E, MED27, SEC16A, NELFB, LRSAM1, RPL7A, PPP6C, TMEM250, WDR5, MAPKAP1, GTF3C5, REXO4, EHMT1
Column: mmc2.docx-0-Gene

Genes (19): RPN2, ATP6AP2, SYAP1, MAPDA, RHOQ, UGT2B7, TEX9, ACSBG1, KATNIP, MCAM, SLC39A2, WNK1, TMEM14A, MAT1A, GNAT2, GDAP1, EGF, ARG2, SSX2IP
Column: mmc3.docx-0-Gene

Genes (18): NUDT3, VPS52, RXRB, NELFE, RNF5, GNL1, MRPS18B, ZBTB9, XPO5, ABT1, RING1, BAG6, TRIM27, EHMT2, PRRC2A, DHX16, TRIM39, ABCF1
Column: mmc4.docx-0-Gene

Genes (18): MILR1, SPAG1, GNA14, NABP1, LPXN, SFXN5, SH2B3, AAK1, TMEM163, EXOG, STK17B, MSX1, WIPF1, CDR2, GLTP, CHN1, ZNF365, HTRA1
Column: mmc5.docx-0-Gene

Paper: PMC10907798
